Paper: PMC6224529
Gene lists read by software from the paper's tables and supplementary files (Rummagene). Names were converted to human gene symbols, whatever the organism studied; row order is not kept.

Column: 41467_2018_6654_MOESM3_ESM.xlsx-Sheet1-ID
Caption: CIBERSORT27 and found that the ECM-up signature was associated with a greater fraction of M**1**  Supplementary Data 1
Genes (1691): ABAT, ABCA10, ABCA12, ABCA5, ABCA8, ABCB1, ABCC6, ABCC8, ABCG2, ABHD1, ABO, ACACB, ACADL, ACADSB, ACAN, ACAP1, ACE2, ACP5, ACP7, ACSM1, ACSM3, ACTA2, ACTG2, ACTN1, ADA, ADAM12, ADAM19, ADAM23, ADAM8, ADAMDEC1, ADAMTS12, ADAMTS14, ADAMTS16, ADAMTS2, ADAMTS4, ADAMTS5, ADAMTS6, ADAMTS7, ADAMTS8, ADAMTSL1, ADAP2, ADCY5, ADCY7, ADGRA2, ADGRE1, ADGRE2, ADGRF4, ADGRG3, ADGRV1, ADH1A, ADH1B, ADH1C, ADH6, ADHFE1, ADIRF, ADM, ADORA1, ADORA2B, ADORA3, ADTRP, AEBP1, AFF3, AGR3, AHNAK2, AIF1, AIM2, AK5, AKAP19, AKR1B15, AKR7A3, ALB, ALDH1A1, ALDH1A3, ALDH1L1, ALDH1L2, ALDH3A1, ALDH5A1, ALDH6A1, ALDOB, ALKAL2, ALOX15B, ALOX5, ALOX5AP, ALPK2, AMIGO1, AMIGO2, AMPH, AMY2B, AMZ1, ANGPT2, ANGPTL2, ANGPTL4, ANKRD1, ANKRD22, ANLN, ANO5, ANPEP, ANTXR1, ANXA1, ANXA2, ANXA8, ANXA8L1, APBA2, APCDD1L, APLN, APOBEC3A, APOBR, APOC1, APOC2, APOE, AQP4, AQP7, AQP9, AR, AREG, ARHGAP22, ARHGAP9, ARL4C, ARPC1B, ARSI, ARSJ, ASPA, ASPHD1, ASPM, ASPN, ASTN1, ATOH8, ATP10A, ATP13A4, ATP1A2, ATP1B2, ATP6V0D2, ATP8A1, ATP8B3, ATRNL1, AURKB, AXL, AZGP1, B3GNT3, B3GNT4, B4GALNT1, BARX1, BASP1, BATF, BATF3, BCAT1, BCL2A1, BDKRB1, BDKRB2, BEAN1, BEND6, BEX1, BEX2, BGN, BHLHE22, BHMT, BICC1, BIRC3, BIRC5, BIRC7, BMAL2, BMP1, BMP3, BMP8A, BNC1, BNC2, BTK, BTNL9, BUB1, BUB1B, C16orf89, C1QA, C1QB, C1QC, C1QTNF1, C1QTNF6, C1R, C1S, C1orf115, C1orf162, C2, C2CD4A, C3, C3AR1, C4BPA, C5AR1, C5orf46, C6, C6orf15, C7, C9orf152, CA12, CA14, CA4, CA9, CAB39L, CACNA1D, CACNA2D2, CACNB4, CALB2, CALD1, CALHM5, CALHM6, CALML5, CAMK1G, CAMK2A, CAPG, CAPN13, CAPN9, CARD9, CASP14, CASQ1, CASQ2, CASR, CAVIN1, CAVIN2, CAVIN3, CBARP, CCDC146, CCDC8, CCDC80, CCL11, CCL13, CCL14, CCL18, CCL2, CCL20, CCL21, CCL22, CCL3, CCL3L1, CCL4, CCL4L2, CCL5, CCL8, CCN2, CCN4, CCN5, CCNA1, CCNA2, CCNB2, CCR1, CCR4, CCR5, CCSER1, CD109, CD14, CD163, CD177, CD180, CD1A, CD2, CD209, CD248, CD274, CD276, CD28, CD300A, CD300C, CD300LB, CD300LF, CD300LG, CD33, CD37, CD3D, CD3E, CD4, CD52, CD53, CD68, CD7, CD70, CD80, CD84, CD86, CDA, CDC20, CDC25C, CDC45, CDCA2, CDCA3, CDCA5, CDCA8, CDCP1, CDH11, CDH13, CDH15, CDH2, CDH3, CDHR3, CDK1, CDKN3, CDNF, CDSN, CDX1, CEACAM21, CECR2, CEMIP, CENPA, CENPE, CENPF, CENPI, CEP55, CERCAM, CFAP126, CFAP221, CFAP276, CFAP43, CFAP65, CFAP70, CFAP91, CFB, CFH, CGAS, CHAD, CHDH, CHI3L1, CHIT1, CHN1, CHRD, CHRDL2, CHRM1, CHRNA1, CHRNA2, CHRNA9, CHST1, CHST11, CHST15, CHST6, CHST9, CHSY3, CIITA, CILP, CILP2, CIMAP3, CKAP2L, CKMT2, CLCA2, CLDN14, CLEC11A, CLEC12A, CLEC2B, CLEC3B, CLEC4A, CLEC4E, CLEC5A, CLEC7A, CLMP, CLSPN, CLUL1, CMKLR1, CMKLR2, CMTM3, CNIH3, CNN1, CNN2, CNR1, CNTFR, COL10A1, COL11A1, COL12A1, COL13A1, COL15A1, COL16A1, COL17A1, COL18A1, COL1A1, COL1A2, COL22A1, COL24A1, COL25A1, COL28A1, COL3A1, COL4A1, COL4A2, COL4A3, COL4A4, COL5A1, COL5A2, COL5A3, COL6A1, COL6A2, COL6A3, COL7A1, COL8A1, COL8A2, COL9A1, COLEC11, COLEC12, COMP, COPZ2, CORIN, COXFA4L2, COXFA4L3, CPA4, CPEB3, CPN2, CPNE6, CPXM1, CPZ, CR1, CRABP2, CREB3L1, CREG2, CRIPTO, CRISPLD2, CRLF1, CRTAC1, CRTAM, CRYBG2, CRYGN, CRYM, CSF1, CSF1R, CSF2RA, CSF2RB, CSF3R, CSMD2, CSPG4, CST1, CST2, CST4, CST6, CST7, CSTA, CTHRC1, CTLA4, CTSB, CTSC, CTSK, CUX2, CXCL1, CXCL10, CXCL11, CXCL13, CXCL14, CXCL3, CXCL5, CXCL6, CXCL8, CXCL9, CXCR3, CYBB, CYP17A1, CYP1B1, CYP24A1, CYP27C1, CYP2A6, CYP2C8, CYP2S1, CYP3A4, CYP3A5, CYP4A11, CYP4B1, CYP4F12, CYP4X1, CYP4Z1, CYTH4, CYTIP, DACT1, DAPL1, DAPP1, DCLK3, DCN, DCSTAMP, DDC, DDR2, DDX25, DEGS2, DEPDC1, DEPDC1B, DEPDC7, DEPTOR, DERL3, DIAPH3, DIO1, DIO2, DKK1, DKK2, DKK3, DLEC1, DLG2, DLGAP5, DLX1, DLX5, DMBX1, DMGDH, DMRTC1B, DNAH6, DNAH7, DNAI7, DNAJC5B, DNASE1L3, DNM1, DOCK2, DOK2, DOK3, DOK5, DPP4, DPT, DPYSL3, DPYSL4, DRC3, DRP2, DSC2, DSC3, DSE, DSG3, E2F7, ECM1, ECRG4, EDIL3, EDN3, EDNRA, EDNRB, EFCAB6, EFCC1, EFEMP1, EFEMP2, EGFL6, EGLN3, EHD2, ELAPOR1, ELFN2, EMILIN1, EMILIN2, EML6, EMP3, EN1, ENAM, ENHO, ENPP3, ENPP5, ENTHD1, ENTREP1, EPHA3, EPHA7, EPHB2, EPHB3, EPHX2, EPSTI1, EPYC, ERBB4, EREG, ERMN, ERN2, ESCO2, ESM1, ESPL1, ESRRG, ETNPPL, ETV4, ETV7, EVA1A, EVI2A, EVI2B, EXO1, F11, F13A1, F2R, F2RL2, FABP5, FAM107A, FAM149A, FAM180A, FAM184A, FAM20A, FAM20C, FAM3B, FAM3D, FAM43B, FAM47E, FAM81B, FAP, FAXDC2, FBLIM1, FBLN2, FBN1, FBN2, FCER1G, FCGR1A, FCGR2A, FCGR2B, FCGR2C, FCGR3A, FCGR3B, FCN1, FCRL5, FERMT3, FGF1, FGF14, FGF17, FGFBP1, FGR, FHIT, FHL2, FHL3, FIBCD1, FIBIN, FJX1, FKBP10, FLNA, FLNC, FLRT2, FMNL1, FMO1, FMO5, FN1, FNDC1, FNDC4, FOSL1, FOXC2, FOXD1, FOXJ1, FOXL1, FOXM1, FOXP3, FOXS1, FPR1, FPR2, FPR3, FREM2, FRMD5, FRMD6, FSCN1, FST, FSTL1, FSTL3, FUT7, FXYD4, FXYD5, FYB1, FYB2, FZD2, G0S2, GABRG1, GAL, GAL3ST4, GALNT16, GALNT5, GAP43, GARNL3, GAS1, GAS2, GATM, GBA3, GBP1, GBP5, GBP6, GDF6, GFPT2, GFRA1, GGT5, GIPC2, GJB1, GJB2, GJB3, GJB4, GKAP1, GLI2, GLIPR1, GLIS1, GLS2, GLT8D2, GNA15, GNB4, GNLY, GNMT, GOLGA7B, GPC6, GPD1L, GPIHBP1, GPLD1, GPM6A, GPNMB, GPR132, GPR176, GPR183, GPR65, GPR68, GPR84, GPR87, GPRC5A, GPRIN1, GPT, GPX8, GRAMD1C, GREM1, GRIN2D, GRP, GSC, GSDMA, GSDMC, GSDME, GSTA1, GSTA2, GTSE1, GTSF1, GXYLT2, GZMA, GZMB, GZMH, HAMP, HAND2, HAPLN1, HAPLN3, HAS1, HAS2, HASPIN, HAVCR2, HCAR2, HCAR3, HCK, HCST, HECW1, HEPACAM2, HEPH, HES2, HEYL, HGD, HGF, HHATL, HHIPL1, HIC1, HIF3A, HJURP, HK3, HLA-DPA1, HLA-DPB1, HLA-DQA1, HLA-DQA2, HLA-DQB1, HLA-DQB2, HLA-DRA, HLA-DRB1, HLA-DRB5, HLF, HMCN1, HMGA2, HMGCLL1, HMGCS2, HMMR, HMOX1, HNF1B, HOGA1, HOXA11, HOXB9, HOXC10, HOXC13, HOXC6, HOXC8, HOXC9, HOXD10, HOXD11, HOXD13, HPGD, HPN, HPSE, HPSE2, HRH1, HS3ST3A1, HS6ST3, HSD11B1, HSD17B13, HSPA6, HTR1D, HTR7, HTRA1, HTRA3, IBSP, ICAM1, ICAM5, ICOS, ID4, IDO1, IER3, IER5L, IFI16, IFI30, IGDCC4, IGF2BP1, IGF2BP2, IGF2BP3, IGFALS, IGFBP3, IGFBP6, IGFL1, IGFL2, IGLON5, IGSF21, IGSF6, IHH, IL11, IL12RB1, IL15RA, IL1A, IL1B, IL1R2, IL1RAP, IL1RN, IL20RB, IL21R, IL24, IL2RA, IL2RB, IL2RG, IL32, IL36G, IL36RN, IL4I1, IL6, IL7R, INAVA, INHBA, IQCN, IQGAP3, ISG15, ISLR, ISM1, ITGA11, ITGA2, ITGA3, ITGA4, ITGA5, ITGAM, ITGAX, ITGB2, ITGB3, ITGB6, ITGBL1, ITLN1, IVL, IYD, JAK3, JSRP1, KANK4, KBTBD12, KCNB1, KCND2, KCNE4, KCNF1, KCNH6, KCNH8, KCNJ11, KCNJ15, KCNJ3, KCNK13, KCNMB1, KCNN4, KCNQ3, KDELR3, KIAA0408, KIAA1549L, KIAA1755, KIF14, KIF15, KIF18A, KIF18B, KIF20A, KIF23, KIF26B, KIF2C, KIF4A, KIFC1, KIFC3, KIRREL1, KISS1R, KIT, KL, KLF15, KLHDC7A, KLHDC7B, KLHDC9, KLHL32, KLHL6, KLK10, KLK4, KLK5, KLK6, KLK7, KLK8, KLRD1, KMO, KRT14, KRT15, KRT16, KRT17, KRT5, KRT6A, KRT6B, KRT6C, KRT75, KRT79, KRT80, KRT81, KSR2, KY, KYNU, L1CAM, LAG3, LAIR1, LAMA1, LAMA4, LAMB1, LAMB3, LAMC2, LAMP5, LAPTM5, LAT2, LAYN, LBP, LCN10, LCN2, LCP1, LCP2, LDHA, LDHD, LEAP2, LEMD1, LGALS1, LGALS4, LGI3, LHFPL3, LIF, LIFR, LILRA2, LILRA5, LILRA6, LILRB1, LILRB2, LILRB3, LILRB4, LILRB5, LIMS3, LONRF2, LOX, LOXL1, LOXL2, LOXL3, LPA, LRP2, LRRC15, LRRC17, LRRC2, LRRC25, LRRC31, LRRC32, LSP1, LST1, LTA, LTB, LTBP1, LTBP2, LUM, LY6D, LY6E, LY86, LY96, LYPD1, LYZ, LZTS1, MACROD2, MAFB, MAGED4, MAGED4B, MAGEL2, MAL, MAOA, MAPK10, MAPK4, MAPT, MARCO, MARVELD1, MASP1, MASP2, MATK, MATN3, MCEMP1, MCHR1, MCM10, MCTP1, MCUB, MDFI, MEDAG, MEFV, MEGF10, MEI1, MEIS3, MELK, MELTF, MFAP2, MFAP5, MFGE8, MFRP, MICAL2, MICB, MILR1, MKI67, MME, MMEL1, MMP1, MMP10, MMP11, MMP12, MMP13, MMP14, MMP16, MMP17, MMP2, MMP23B, MMP3, MMP7, MMP8, MMP9, MN1, MNDA, MOXD1, MPPED2, MRC1, MRC2, MRGPRF, MROH7, MS4A14, MS4A4A, MS4A6A, MS4A8, MSC, MSR1, MSRB3, MSTN, MT2A, MTARC1, MTFR2, MTURN, MUC12, MUC16, MXRA5, MXRA8, MYBL2, MYBPC1, MYBPH, MYEOV, MYH7B, MYL4, MYO1F, MYO1G, MYOC, MYRIP, NALCN, NAP1L2, NBL1, NCAM2, NCAPG, NCAPH, NCF1, NCF2, NCF4, NCKAP1L, NDC80, NDRG2, NECTIN4, NEIL3, NEK2, NELL1, NETO1, NEXMIF, NFAM1, NFE2L3, NICOL1, NID1, NID2, NINJ2, NIPAL4, NKAIN4, NKD2, NKG7, NKX3-2, NLRP12, NLRP3, NME5, NMU, NNMT, NOD2, NOL4, NOSTRIN, NOTCH3, NOX4, NPTX2, NPY1R, NR0B2, NR1H4, NR3C2, NRG2, NRP2, NSUN7, NT5E, NTM, NTNG2, NTRK1, NTSR1, NUAK1, NUDT11, NUF2, NWD1, NXN, NXPH4, OGDHL, OLFML1, OLFML2B, OLFML3, OLR1, OMD, OR51E1, OR51E2, ORC1, OSCAR, OSM, OSMR, OVGP1, P2RY6, P3H1, P3H3, P4HA3, PACRG, PADI1, PAEP, PAH, PAIP2B, PAK5, PAPPA, PARVG, PBK, PCDH7, PCDHGA12, PCK1, PCOLCE, PCP4, PCP4L1, PCSK1, PCSK2, PCSK9, PDCD1, PDCD1LG2, PDE8B, PDGFRA, PDGFRB, PDGFRL, PDK4, PDLIM3, PDLIM4, PDLIM7, PDPN, PDZK1IP1, PEBP4, PEG3, PERM1, PFKP, PGC, PGCKA1, PGF, PGM5, PHGR1, PHLDA2, PHYHD1, PHYHIPL, PI15, PI16, PI3, PIF1, PIGR, PIK3C2G, PIK3R5, PIK3R6, PILRA, PIMREG, PIP5K1B, PITX1, PITX2, PKHD1L1, PKMYT1, PKP1, PKP3, PLA2G4F, PLA2G5, PLA2G7, PLAT, PLAU, PLAUR, PLCXD3, PLEK, PLEK2, PLEKHH1, PLEKHN1, PLIN1, PLIN4, PLIN5, PLK1, PLN, PLOD2, PLP1, PLPP4, PLPPR1, PLPPR4, PLXDC1, PLXDC2, PLXNC1, PMAIP1, PMEPA1, PMP22, PNMT, PNPLA7, PODN, PODNL1, POGLUT2, POLQ, POPDC3, POSTN, POU2AF3, PPARGC1A, PPBP, PPEF1, PPFIA4, PPP1R18, PPP1R9A, PRAME, PRDM1, PRF1, PRICKLE1, PRKN, PRND, PROK1, PRR11, PRR16, PRR5L, PRRX1, PRRX2, PRSS22, PRSS23, PSTPIP1, PTAFR, PTGDR2, PTGES, PTGFR, PTGIR, PTGIS, PTGS1, PTGS2, PTHLH, PTK7, PTPN22, PTPN7, PTPRC, PTPRD, PTPRH, PTPRN, PTPRO, PTPRT, PTTG1, PTX3, PXDN, PXDNL, PYGM, RAB31, RAB3IL1, RAB42, RAC2, RAD51, RAD54L, RAET1L, RALGPS1, RAP1GAP, RARRES1, RARRES2, RBM11, RCN3, RELT, RERGL, RFLNA, RFX8, RGN, RGS1, RGS16, RGS20, RGS4, RGS6, RGS7BP, RHOH, RHOV, RIC3, RIN1, RNASE2, RNASE6, ROPN1B, ROR2, RORC, ROS1, RPRM, RPS6KA6, RRM2, RSPH4A, RSPO3, RUBCNL, RUMY1, RUMY2, RUMY4, RUNDC3B, RUNX1, RUNX2, RUNX3, RXRG, S100A10, S100A11, S100A12, S100A16, S100A2, S100A3, S100A4, S100A7, S100A7A, S100A8, S100A9, S100B, SAA1, SAA2, SACK1A, SACK1D, SALL4, SAMSN1, SASH3, SBSN, SCARF2, SCG2, SCGB1D2, SCGB2A1, SCGB3A1, SCGN, SCNN1B, SDS, SEC14L5, SECTM1, SELENBP1, SELENOP, SELPLG, SEMA3A, SEMA3C, SEMA6B, SEMA7A, SERPINA1, SERPINA3, SERPINB2, SERPINB3, SERPINB4, SERPINB5, SERPINB7, SERPINE1, SERPINE2, SERPINF1, SERPING1, SERPINH1, SERTM1, SFN, SFRP2, SFRP4, SFTPC, SGIP1, SGK2, SGO1, SGSM1, SH2D2A, SH2D5, SH3BGRL2, SH3GL2, SHCBP1, SHH, SHISA2, SHISAL1, SHOX2, SIGLEC1, SIGLEC10, SIGLEC12, SIGLEC14, SIGLEC5, SIGLEC7, SIGLEC9, SIRPA, SIRPB1, SIRPB2, SIRPG, SIT1, SIX1, SKA1, SKA3, SLA, SLAIN1, SLAMF1, SLAMF7, SLAMF8, SLC11A1, SLC12A8, SLC13A2, SLC14A1, SLC15A2, SLC15A3, SLC16A11, SLC16A12, SLC16A3, SLC16A9, SLC17A9, SLC18A3, SLC1A2, SLC1A3, SLC25A27, SLC26A3, SLC26A7, SLC28A3, SLC2A1, SLC2A14, SLC2A3, SLC2A4, SLC2A5, SLC2A6, SLC37A2, SLC38A5, SLC43A3, SLC44A4, SLC4A4, SLC5A8, SLC60A1, SLC6A13, SLC6A17, SLC6A4, SLC7A4, SLC7A5, SLC7A7, SLC9A2, SLCO4A1, SLN, SLPI, SMIM3, SNAI1, SNAI2, SNTN, SNX20, SNX31, SOCS3, SORBS2, SORCS1, SORCS2, SOST, SOSTDC1, SOX11, SP140, SPAG6, SPARC, SPC24, SPC25, SPHK1, SPI1, SPINK5, SPMIP6, SPOCD1, SPOCK1, SPON1, SPON2, SPP1, SPRR1B, SPRR2D, SPSB1, SPSB4, SPX, SRARP, SRGN, SRPX, SRPX2, SSC5D, SSTR1, ST6GAL2, ST6GALNAC5, ST8SIA2, ST8SIA4, STAB1, STAC, STC1, STC2, STEAP1, STMN2, STOX1, STRA6, STUM, STXBP5L, SUGCT, SULF1, SULF2, SULT1C4, SULT2A1, SYBU, SYDE1, SYDE2, SYN2, SYNDIG1, SYNGR3, SYT12, SYT8, SYT9, TACR1, TACSTD2, TAFA5, TAGLN, TASL, TBX15, TBX18, TBXAS1, TCEAL2, TCHH, TCN1, TDO2, TEAD4, TENM2, TENM4, TFAP2A, TFEC, TFF3, TFPI2, TGFB1, TGFB1I1, TGFB2, TGFB3, TGFBI, TGFBR3, TGM2, THBS1, THBS2, THEMIS2, THRB, THY1, TICRR, TIGIT, TIMP1, TIMP2, TIPE2, TK1, TLCD4, TLR2, TLR6, TLR8, TM4SF19, TM6SF2, TMED7-TICAM2, TMEM119, TMEM130, TMEM132A, TMEM132C, TMEM150B, TMEM158, TMEM176B, TMEM178A, TMEM200A, TMEM200B, TMEM213, TMEM220, TMEM232, TMEM26, TMEM45A, TMEM52B, TMEM92, TMPRSS2, TMPRSS4, TMSB10, TMT1A, TNC, TNF, TNFAIP6, TNFRSF12A, TNFRSF18, TNFRSF4, TNFRSF6B, TNFRSF8, TNFRSF9, TNFSF11, TNFSF12-TNFSF13, TNFSF13B, TNFSF4, TNFSF9, TNIP3, TNN, TNNI2, TNNT1, TNS4, TOP2A, TOX3, TPBG, TPM2, TPM4, TPPP, TPSAB1, TPSB2, TPX2, TREM1, TREM2, TRHDE, TRIM46, TRIP13, TRMT9B, TROAP, TRPA1, TRPM2, TRPM3, TRPM8, TRPV2, TSHZ3, TSPAN11, TSPAN7, TSPAN8, TSPOAP1, TTK, TTR, TTYH3, TUBB3, TUBB6, TWIST1, TWIST2, TYMP, TYROBP, UBASH3B, UBD, UBE2C, UBE2QL1, UCHL1, UCN2, UGT2B15, UHRF1, ULBP1, ULBP2, UNC13D, UNC5B, UNC5D, UNC80, UPP1, VAT1L, VAV1, VCAM1, VCAN, VDR, VEGFC, VEGFD, VENTX, VGLL3, VIM, VIPR1, VIPR2, VMO1, VNN1, VSIG2, VSIG4, VSNL1, WAS, WDFY4, WDR17, WDR72, WDR86, WIPF1, WNK2, WNT10A, WNT2, WNT5A, WNT7A, WNT7B, WSCD2, WT1, XDH, XG, XIRP1, ZBED2, ZBP1, ZBTB16, ZFHX4, ZIC2, ZIC5, ZMAT1, ZMYND12, ZNF365, ZNF396, ZNF469, ZNF493, ZNF536, ZNF540, ZNF541, ZNF683, ZNF711, ZPLD1, ZSWIM5

Column: 41467_2018_6654_MOESM5_ESM.xlsx-Sheet1-Upstream_Regulator
Caption: and bottom quartiles, identified TGF-β as one of the most activated regulators (Supplementary Figure **3**)  Supplementary Data 3
Genes (274): ACTN4, AHR, APEX1, AR, ARNT, ATF1, ATF3, ATF5, ATF6, BAZ1A, BCL11B, BCL6, BCOR, BMI1, BMPR1A, BRCA1, CALR, CBL, CBX5, CCND1, CD40, CD44, CDKN2A, CDKN2C, CEBPA, CEBPB, CEBPD, CEBPE, CHUK, CIITA, CITED2, CREB1, CREB3, CREBBP, CREG1, CTNNB1, CUX1, DACH1, DDX17, DDX5, DEK, DNAJB6, E2F3, E2F4, E2F5, ECSIT, EED, EGR1, EHF, ELANE, ELF1, ELF3, ELK1, EOMES, EP300, EPAS1, ERG, ESR1, ESR2, ETS1, ETS2, ETV1, ETV5, EZH2, FBXW7, FHL2, FOS, FOSB, FOSL1, FOSL2, FOXA1, FOXA3, FOXC2, FOXL2, FOXM1, FOXO1, FOXO3, FOXP3, GAS7, GATA2, GATA4, GATA6, GFI1, GLI1, H3C14, HAND2, HBP1, HDAC1, HDAC10, HDAC2, HDAC3, HDAC4, HDAC6, HEXIM1, HIC1, HIF1A, HIF3A, HLX, HMGB1, HNF1A, HNF1B, HOXA10, HOXA9, HOXB9, HOXC6, HOXD10, ID1, IKZF1, IRF1, IRF3, IRF4, IRF6, IRF8, JUN, JUNB, JUND, KDM3A, KDM5B, KDM6A, KDM8, KLF4, KLF5, KLF6, KMT2C, KMT2D, LAMTOR5, LMNA, LOXL2, MBD2, MDM2, MECP2, MEF2D, MITF, MRTFA, MSX2, MTA3, MTDH, MUC1, MYB, MYC, MYOCD, MZF1, NCOR1, NCOR2, NEUROG1, NFAT5, NFATC2, NFIX, NFKB1, NFKB2, NFKBIA, NFYA, NFYB, NFYC, NKX2-1, NKX2-3, NOTCH1, NOTCH3, NR1H4, NR1I2, NR1I3, NR3C1, NR3C2, NR4A1, NR4A2, NR5A1, NUPR1, PARK7, PARP1, PAX5, PAXIP1, PBRM1, PDLIM1, PDX1, PGR, PIAS3, PKNOX1, PML, POU2F2, POU5F1, PPARA, PPARG, PPRC1, PTTG1, PURA, RARA, RARG, REL, RELA, RELB, REST, RFX5, RFXANK, RFXAP, RORC, RUNX1, RUNX2, RXRA, RXRG, SF1, SIM2, SIRT1, SIRT6, SKI, SMAD1, SMAD2, SMAD3, SMAD4, SMARCA4, SMARCD3, SMARCE1, SNAI1, SNAI2, SND1, SOX2, SOX4, SOX5, SP1, SP100, SP3, SP7, SPDEF, SPI1, SRA1, STAT1, STAT3, STAT5A, STAT5B, STAT6, SUZ12, TAL1, TBX21, TBX5, TBXT, TCF4, TCF7L2, TFAP2A, TGFB1I1, THRA, THRB, TMPO, TNFRSF13C, TOB1, TP53, TP63, TP73, TSC22D1, TSC22D3, TWIST1, TWIST2, USF1, USF2, UXT, VDR, VHL, WT1, WWC1, WWTR1, XBP1, YAP1, YBX1, YWHAZ, YY1, ZBED6, ZBTB16, ZBTB7A, ZNF148, ZNF217, ZNF24, ZNF350, ZNF652, ZNF85, ZNF91, ZXDC
